Gene lists read by software from the paper's tables and supplementary files (Rummagene). Names were converted to human gene symbols, whatever the organism studied; row order is not kept.

Genes (10): CAT PPIA TLR4 GPX2 SOD1 ACTB HMOX1 HSPA1A GAPDH NQO1
Column: main.nxml--Target
Caption: Biotechnology Information U.S. National Library of Medicine, 8600 Rockville Pike, Bethesda MD, 20894 USA (**Table 1**)  Oligonucleotide primers used for the study of gene expression of selected targets by quantitative real-time PCRGAPDHACTBPPIACATSOD1GPX2HMOX1NQO1Nrf2Keap1NF-κB1TLR2BTLR4HSP70HSP90

Paper: PMC7503066
